Paper: PMC13696648
Gene lists read by software from the paper's tables and supplementary files (Rummagene). Names were converted to human gene symbols, whatever the organism studied; row order is not kept.

Column: 44494_2026_7_MOESM6_ESM.xlsx-Table_S4-Table_S4_Upstream_regulators_of_DEGs_in_aged_mouse_decidua_at_DD2
Genes (38): PNPT1, EGFR, FOXA2, VEGFA, WTAP, MAP4K4, PPARD, NFAT5, CITED2, FOXM1, STAT6, IRF3, PEAR1, EP400, STING1, AREG, E2F3, RBL1, ZBTB10, TGFB2, TYK2, CDKN2A, HGF, AGT, TBX3, MLXIPL, PTEN, TGFB1, OVOL2, ESR2, IFNB1, INSR, TLR7, TOR1AIP1, E2F1, SFMBT1, XBP1, SPEN

Column: 44494_2026_7_MOESM6_ESM.xlsx-Table_S5-Table_S5_IPA_machine_learning_predicted_premature_aging-associated_DEGs_in_aged_decidua_at_DD2
Genes (27): CDKN2C, CDC14B, HMGA2, KSR1, POLD1, ARHGAP1, SIRT6, RREB1, FBN1, CLIP1, CARD10, SAV1, BUB1B, PPM1D, AIP, RET, TBX2, MVK, BRCA1, PYCR1, LMNA, BIRC5, BRAT1, FNTB, SAP30, BUB3, BBC3
